Paper: PMC9929940
Gene lists read by software from the paper's tables and supplementary files (Rummagene). Names were converted to human gene symbols, whatever the organism studied; row order is not kept.

Column: DataSheet_1.docx-1-Marker
Caption: IL-4 from mouse sera were measured using DuoSet® ELISA kits from R&D Systems ( **Table S2**)  Click here for additional data file
Genes (5): CD4 CD69 CD8A PTPRC TNFRSF4
